Paper: PMC10087869
Gene lists read by software from the paper's tables and supplementary files (Rummagene). Names were converted to human gene symbols, whatever the organism studied; row order is not kept.

Column: FEBS-290-225-s001.xlsx-S3-_diff_Proteins_via_MS-Unnamed_2
Caption: RNA‐seq analysis was performed using ECH**S1**  Table S1. A full list of differentially expressed genes. Table S2. A full list of differentially expressed pathways (Mitch). Table S3. Differentially expressed proteins detected via MS, downregulated in ECHS1 KO. Table S4. Differentially expressed Biological pathways detected via MS and analysed using g:Profiler, upregulated in ECHS1 KO. Table S5. Patient genotypes  Click here for additional data file
Genes (266): ABCD3, ABCG1, ACAD10, ACAD8, ACOX1, ACP2, ACSF2, ACVR1, AEBP1, AHNAK2, AIFM2, ALDH1A3, ALDH1B1, ALDH1L1, ALDH1L2, ALDH2, ANLN, ARMC1, ATAD2, ATP2B4, AURKB, BAG6, BAIAP2, BRD2, BUB1B, C11orf68, CALU, CARMIL2, CBR4, CCN1, CCN2, CD55, CD59, CDC20, CDC42BPB, CDCA5, CDCA8, CDH11, CENPV, CHCHD5, CHERP, CIAPIN1, CKAP2, CLDN11, CLN6, CNPY2, COIL, COL12A1, COL4A1, COL4A2, COL6A1, COL6A2, COL6A3, COLEC12, COX5B, COXFA4L3, CPM, CRABP2, CRIM1, CTSB, CWC27, CXADR, DDX28, DERPC, DGLUCY, DHRS3, DLGAP5, DNAJB6, EBP, ECE1, ECHDC3, ECHS1, EEF1D, EFEMP1, EIF4A2, ELOA, EMILIN2, ENG, ENPP1, ENSA, ERO1A, ETFA, ETFB, FAM20C, FMNL2, FMNL3, FN1, FOSL1, GATAD2B, GATC, GFPT2, GJA1, GNL2, GNPAT, GPRIN1, GPT2, GRHPR, GRN, GSR, GTF2F1, GTPBP6, GUF1, HAT1, HINT2, HMGCR, HMGN1, HPDL, HSD17B4, IDH2, IGFBP3, IGFBP7, INF2, ITGA6, ITPR2, JPT2, JUN, KIF1A, KIF23, KIF2C, KPNA2, LACTB2, LAMA1, LAMB3, LASP1, LGALS3, LIMA1, LRP10, MACROD1, MAFF, MAP7D1, MAPRE1, MAVS, MCAT, MEX3D, MGAT4B, MICAL2, MIS18BP1, MKI67, MLF2, MMUT, MND1, MPC1, MPP2, MPST, MTFR1, MTO1, MTRES1, MVP, MYDGF, NADK2, NECTIN3, NENF, NFXL1, NIF3L1, NLRX1, NNMT, NOTCH2, NTSR1, NUFIP2, NUP153, OGFR, OSMR, OXSM, PAWR, PC, PCK2, PDCD4, PEX14, PHC2, PLAU, PLD3, PLEK2, PLOD3, PLPP2, POFUT2, POGLUT3, POLDIP3, PQBP1, PRDX4, PRKCSH, PRRC2A, PSMF1, PTCD1, PTCD2, PTK7, PTPRJ, PTX3, PYGB, RAB18, RACGAP1, RARS2, RBM33, RBM34, RCN1, RCN3, REXO2, RHEB, RNF2, RPL38, RSRC2, SACS, SAR1B, SATB1, SEMA4B, SERPINE1, SERPINE2, SERPINH1, SIPA1L3, SIRT3, SIX4, SLC19A2, SLC20A1, SLC2A1, SLC35B1, SMG1, SMN1, SMTN, SOD2, SP1, SPRY2, SPRY4, SQOR, SRA1, STARD3NL, STC2, STEAP1, STEAP2, STEAP3, SUCLG2, SUGCT, SUN2, TAF15, TBC1D5, TCF12, TCOF1, TFPI, TFPI2, TFRC, TGFBI, TJP2, TLCD4, TMA7, TMEM165, TMEM38B, TNC, TNS3, TOP2A, TPX2, TRMT2B, TSPAN13, TXNDC12, TXNDC5, TYMS, UBAC2, UBE2G2, UBE2S, UGGT1, UGT8, VIPAS39, WDHD1, YIF1B, YRDC, ZC3H14, ZNF106, ZNF281, ZNF787
